Source: Rummagene, which extracts columns of genes from supplementary tables. Genes are given as human symbols even where the study used another organism, and not in the table's order.

Genes (7): C2 C3 C4A C5 C6 C7 C9
Column: molecules-25-03822.nxml--Phytochemical_Symbol
Caption: can produce the identified phytochemical inhibitors of TMPRSS2 and cathepsin L (Table 1 and **Table 2**)  Herbal sources of top 9 phytochemical inhibitors of Cathepsin L. For each phytochemical, the table gives the symbol, docked binding energy, common name and plant source. Plant sources which have been reported to have antiviral or anti-inflammatory use in traditional medicine literature are shown in bold and marked with an [*] signC1C2C3C4C5C6C7C8C9

Paper: PMC7504347
